Source: Rummagene, which extracts columns of genes from supplementary tables. Genes are given as human symbols even where the study used another organism, and not in the table's order.

Genes (10): ATM, BRCA1, BRCA2, BRIP1, CDH1, CHEK2, PALB2, PTEN, STK11, TP53
Column: ncrna-10-00016.nxml-Table_1-Gene

Genes (15): ANP32E, ERCC6, EZH2, FOXO1, GINS1, LIFR, LZTFL1, MET, PAK4, PIK3R2, PTEN, PTGS2, STARD13, TERF1, TFAM
Column: ncrna-10-00016.nxml-Table_3-Target_Gene_s

Genes (14): BAK1, BAP1, BCL3, BMF, E2F3, EGFR, ERBB2, FOXM1, JUN, MMP13, NCAM1, NEDD9, STAT3, TRAF6
Column: ncrna-10-00016.nxml-Table_4-Target_s

Genes (5): BAK1, ETS1, MMP11, MUC1, STARD13
Column: ncrna-10-00016.nxml-Table_5-Target

Paper: PMC10961778
